Paper: PMC8018115 (part 2 of 2)
Source: Rummagene, which extracts columns of genes from supplementary tables. Genes are given as human symbols even where the study used another organism, and not in the table's order.

Column: 2020_248013_NANOU_SUPPL_Tables.xlsx-S5_Comparisons-Unnamed_7
Genes (399): A1BG, AARS1, ABCA3, ACAP1, ACOX1, ACP5, ACSF2, ADCY9, AGA, AGAP3, AIP, AKR1B1, ALKBH7, ALOX15B, ANAPC16, ANKRD13B, ANO10, ANTKMT, APC2, APOE, APOL6, ARHGAP35, ARHGEF19, ARL2, ARMC7, ATF5, ATG101, ATOH8, ATP13A2, AVPI1, B3GALT6, BAD, BEST1, BEX2, BRICD5, BTBD2, C12orf57, C16orf86, C17orf107, C19orf73, C1QB, C22orf23, C3orf18, C5AR1, C8orf82, CA11, CABLES1, CACFD1, CAPNS1, CASTOR1, CCDC106, CCDC69, CCL13, CD151, CD22, CD24, CD72, CD81, CDC42EP2, CDK2AP2, CDK5, CEBPB, CEBPG, CERS4, CES4A, CHCHD6, CHPF, CHST7, CISH, CIZ1, CLDN7, CLDN9, CLEC4E, CLIP2, CLU, CNOT12, COL6A1, COL6A2, COL6A5, COXFA4L2, CPTP, CRAT, CRELD1, CTIF, CTNS, CTSD, CTSH, CUEDC2, CUX1, CXCL5, CYP27A1, CYP2R1, DDIT4, DEF8, DEXI, DGCR2, DGCR6L, DGKQ, DHRS12, DIRAS1, DNPEP, DORIP1, DRC8, DTNB, DTX1, DUSP5, EBI3, EEIG1, EFNA1, EIF4EBP1, ENTHD1, ENTPD6, EPB41L1, ERGIC3, ERP29, EVA1B, EXTL3, FAAP20, FABP3, FAM228B, FAM234A, FBXL8, FBXO32, FBXO42, FBXO44, FCER2, FHIP2B, FHIT, FLII, FLT4, FLYWCH2, FOXP4, FRAT1, FRAT2, FSTL3, FXYD1, GAB2, GALK1, GFPT1, GGT5, GIPC1, GNB2, GPRC5C, GPT2, GPX3, GPX4, GRAMD1A, GRB10, GRIN2D, GTF2IRD1, H4C2, H4C3, HAGHL, HDAC10, HDAC11, HEMK1, HIVEP2, HLA-DQA1, HLA-DQB1, HR, HS3ST2, HSD17B1, HSD17B14, HTRA3, HYOU1, IDUA, IL17RC, IL1RN, IL20RB, IL32, IL4I1, IMPA2, IRF2BPL, ITGA3, ITGA5, JADE2, JAKMIP2, JMJD4, KCNMA1, KCTD11, KDELR1, KIF1C, KIF21B, KLHDC7B, LAMB2, LHPP, LOC728743, LONP1, LRCH4, LRRC4B, LRRC75B, LRSAM1, LSM10, LTC4S, LYPD3, MAD1L1, MAF1, MAGED2, MAP1A, MAP2K5, MAP3K10, MAP4, MAPK3, MARCHF9, MARK4, MED22, MEGF8, METRN, MFGE8, MGAT1, MGLL, MIB2, MICALL1, MIIP, MLXIPL, MLYCD, MMP25, MMP9, MNMIP1, MOCOS, MOSPD3, MPND, MSRA, MVB12A, MVP, N4BP1, NFATC4, NFE2L1, NIBAN1, NICOL1, NKG7, NNMT, NOXA1, NRSN2, NT5C3B, NUCB1, NUDT18, NUPR1, OPLAH, ORAI1, OSBPL7, P2RX4, PACS1, PACS2, PACSIN2, PACSIN3, PALM, PARD6A, PCBP4, PDE4A, PDE4DIP, PDXK, PGD, PGGHG, PHGDH, PKD1, PLCB3, PLD3, PLIN2, PLTP, PPARD, PPFIBP2, PRICKLE3, PRKCSH, PRPF40B, PRPSAP1, PRSS57, PTGDS, PWWP2B, PYGB, QPRT, RAB11B, RAB20, RABAC1, RACK1, RBCK1, RBP1, RFNG, RGS9BP, RHOG, RNF187, RNF208, RNF41, RPL3L, RPLP1, RPS27, RPS6KA2, RTN4R, SDC4, SEC61A1, SEL1L, SELENOM, SELENOS, SEPHS2, SERPINE2, SGSH, SH3PXD2B, SHARPIN, SHISA4, SHMT2, SIGLEC15, SLAMF1, SLAMF7, SLAMF8, SLC1A3, SLC25A26, SLC27A4, SLC2A6, SLC33A2, SLC35C1, SLC39A13, SLC52A2, SLC9A1, SMAP2, SMARCD3, SMPDL3B, SNAP47, SOCS1, SOD2, SORBS3, SPI1, SPON2, SPSB2, STARD10, STK32C, STK40, STX4, STXBP1, STXBP6, TARBP2, TBC1D22A, TBL1X, TCEA2, TCN2, TESK1, TGFB1, TGFB1I1, THEMIS2, TLE5, TMEM102, TMEM120B, TMEM129, TMEM184B, TMEM219, TMEM238, TMEM250, TMEM53, TMUB1, TNFRSF18, TNFRSF8, TNNI3, TNRC18, TOMM7, TRAPPC6A, TRIM16, TRIM47, TSEN54, TSNARE1, TSPAN4, TSTD1, TUBA1A, TWF2, TXNIP, UBAC2, UNC13B, USF2, VEGFB, VNN1, VPS13D, VPS18, WARS1, WBP1L, WDR25, YARS1, ZBTB16, ZBTB4, ZCCHC14, ZDHHC1, ZDHHC16, ZDHHC19, ZKSCAN2, ZNF205, ZNF219, ZNF32, ZNF358, ZNF428, ZNF444, ZNF48, ZNF579, ZNF581, ZNF598, ZNF609, ZNF622, ZNF688, ZNF703, ZNF768, ZNF777, ZNF821, ZSWIM7

Column: 2020_248013_NANOU_SUPPL_Tables.xlsx-S5_Comparisons-Unnamed_8
Genes (7): ADM2, ASS1, SAA1, SACK1A, SESN2, SLC50A1, TRIB3

Column: 2020_248013_NANOU_SUPPL_Tables.xlsx-S5_Comparisons-Unnamed_10
Genes (72): ALOX12, ANKRD33, ANKRD42, BEST3, BPGM, C11orf21, CASS4, COLQ, CRHBP, CTSE, DNAJB13, DNAJC14, E2F2, EAF2, EIF2AK2, ESPN, EYA3, F3, FAXDC2, FXR1, GASK1B, H2BC13, HMBS, HSP90AA1, IBA57, IFIT2, IFT22, IL40, LRRC8B, MARCHF3, MT1E, MT1G, MT1H, MT2A, MTMR12, NRARP, NSUN3, NT5C3A, PARD6G, PLBD1, PLPP4, PTTG1, RABL3, RHOV, RNF141, RNF168, RPGR, RUNDC3A, SELENBP1, SLC25A14, SLC38A5, SLC6A8, SLC8A2, SNX22, SP110, SPP1, SUCO, TERF2, TMEM131L, TMPPE, TNFRSF25, TRIM24, TSPOAP1, TUBB1, UPF3B, VCAN, WDR5B, WDR90, XPO7, YES1, ZC3H13, ZC3HAV1

Column: 2020_248013_NANOU_SUPPL_Tables.xlsx-S5_Comparisons-Unnamed_13
Genes (236): AASS, ABCB7, ACYP1, AKAP4, ALAD, ALDH9A1, ALG14, ALKBH1, ANAPC10, ANP32E, AOPEP, APOBEC3G, AQP1, ARGLU1, ARHGEF39, ARK2N, ASXL3, ATAD2, ATAD5, ATG16L1, ATL2, ATP1B2, ATP5PB, ATR, AVL9, BBS1, BCAS2, BRIP1, BTG3, C12orf60, C2CD4B, CAT, CCDC14, CCDC34, CCDC68, CCNB1, CCNC, CCNT2, CCP110, CDC27, CELF3, CENPC, CENPF, CENPO, CENPU, CEP152, CEP43, CEP57L1, CEP72, CEP78, CETN2, CFAP20, CHEK2, CHST2, CKS2, COA6, COMMD3, CPOX, CRLS1, CSPP1, CSTF2, CYCS, DBF4, DCAF16, DDX20, DDX60L, DERA, DHFR2, DHX57, DNAJC24, DONSON, E2F7, E2F8, ECT2, EDRF1, EEF1AKMT2, EOGT, EPS8L3, EPSTI1, ERG28, ERH, ESYT2, EXOC8, EXOSC3, EXOSC9, FANCB, FH, FMR1, FSD1L, FZD6, G2E3, GABPA, GABPB2, GAS2L3, GFM2, GIN1, GMEB1, GNAI1, GOSR1, GPATCH11, GPATCH2, GSTA4, HEATR5B, HECTD2, HELLS, HNRNPA2B1, HNRNPH3, HOXB7, HPS3, HSF2, ITPRID2, KATNA1, KCTD6, KDM4C, KGD4, KNSTRN, LARP1B, LEMD3, LRR1, LY9, LZTFL1, MACIR, MAD2L1, MAGOHB, MAP4K3, MAPK1IP1L, MASTL, MED31, MED4, METTL14, MGME1, MGST3, MICU2, MLH1, MNS1, MORN2, MRPS18C, MRPS9, NAA50, NANP, NCAPG2, NDUFA12, NDUFA5, NDUFB3, NDUFB4, NDUFB6, NDUFC1, NSD2, NSL1, NSRP1, NUDT7, OTUD3, PAK6, PARP2, PAXBP1, PAXIP1, PDE12, PDHX, PIGA, PLS1, POC5, POLQ, POLR3G, PPHLN1, PPM1D, PRPF38A, PSMA1, PSMC2, PSPC1, PTGES3, QRICH1, RFC3, RIDA, RINT1, RPGRIP1, RPRD1B, RRM1, RRM2, RRP15, RUMY4, RWDD3, SC5D, SERPINI1, SF3B6, SFMBT1, SFRP5, SGO1, SHCBP1, SKA2, SLBP, SLC6A19, SMIM13, SNW1, SPATA32, SPICE1, SQLE, SRP14, SRP19, SRP9, SRPK1, SRSF2, STAG1, STARD4, STIL, TACC2, TAF12, TAF5L, TBC1D32, TBK1, TFG, TFPI, TMCO1, TMEM14B, TMEM45A, TMOD1, TRA2A, TTC14, UBE2V2, UBR1, UFM1, UPF2, VRK1, WBP4, WDR47, YTHDC2, ZBTB11, ZCRB1, ZDHHC6, ZFAND4, ZGRF1, ZMYM1, ZNF143, ZNF273, ZNF397, ZNF7, ZSCAN29

Column: 2020_248013_NANOU_SUPPL_Tables.xlsx-S5_Comparisons-Unnamed_14
Genes (57): ABTB2, ACSL6, ADRA1D, ANKRD49, AURKA, BAG3, CACNB2, CDCA2, CEP162, CLTC, COA5, COQ7, CRB1, CYB5D1, ELF3, EPM2AIP1, FA2H, FASTKD1, FEM1C, FN1, FRMD4A, GAB1, GLO1, H2BC9, HBG1, HBM, HIC2, IFT88, IQSEC3, ITM2A, KIAA1586, KIF18B, KIF24, LYRM2, MOK, MRC2, MYL4, NCAPG, PCDH1, PER2, PIK3R1, PKDCC, RORA, SEC14L4, SLC25A16, SP100, SP140L, SPA17, SPAG5, SYNPO2L, TCTN2, TMEM158, TRAPPC2, TTLL5, TUBB4B, ZNF37A, ZWINT

Column: 2020_248013_NANOU_SUPPL_Tables.xlsx-S5_Comparisons-Unnamed_17
Genes (1342): A1BG, ABCC1, ABCD1, ABCF3, ABCG1, ABHD12, ABHD16B, ABHD17A, ABHD6, ABHD8, ABLIM3, ABTB3, ACAA1, ACADVL, ACAP1, ACOX1, ACP2, ACP5, ACSF2, ACSF3, ACVR1, ACVR2B, ACVRL1, ADA, ADA2, ADAMTS2, ADAT3, ADCK5, ADCY4, ADRB3, AEBP1, AGAP3, AGRP, AGT, AHNAK2, AIP, AKR1A1, ALB, ALDH2, ALG12, ALKBH7, ALPK1, ANAPC16, ANG, ANKHD1-EIF4EBP3, ANKRD11, ANKRD13B, ANKRD13D, ANO10, ANTKMT, ANXA11, ANXA2R, ANXA3, AOC1, AP1B1, AP1G2, AP1M1, AP5B1, APBA3, APC2, APMAP, APOBR, APOE, AQP8, AQP9, AR, ARAP1, ARAP3, ARF5, ARHGAP24, ARHGAP30, ARHGAP4, ARHGAP45, ARHGDIA, ARHGEF17, ARHGEF18, ARHGEF2, ARHGEF28, ARID5A, ARL6IP4, ARL8A, ARMC12, ARMC7, ARMH1, ARPC1B, ARRDC1, ARSA, ARSB, ASB14, ASCL2, ASIC4, ASNS, ASPNAT, ATF3, ATG101, ATG16L2, ATN1, ATP6AP1, ATP6V0D2, ATP6V1E2, ATP6V1F, ATP8A1, ATRAID, AZIN2, B3GALT6, B3GAT3, B3GNT8, BACC1, BACE1, BAD, BAMBI, BASP1, BATF, BBC3, BBLN, BCAS3, BCKDK, BCL2, BCL3, BCL7B, BCORL1, BICRA, BIN1, BIRC7, BLOC1S3, BMPR2, BPI, BRAT1, BRF1, BRI3, BRICD5, BRSK1, BST2, BTBD2, BTBD6, C12orf57, C16orf86, C17orf107, C19orf38, C19orf73, C19orf81, C1QC, C1R, C1orf122, C1orf35, C1orf56, C22orf39, C3orf18, C8orf58, C9orf43, CA11, CAB39L, CABLES1, CACFD1, CACNB1, CACNB3, CADM4, CAMKK2, CAMP, CAMSAP2, CAMTA1, CAMTA2, CAPG, CAPN2, CAPN3, CAPNS1, CAPS, CARD14, CARD16, CARD19, CARD9, CARS1, CASK, CASKIN2, CASTOR1, CASZ1, CBFA2T3, CC2D1A, CCDC107, CCDC159, CCDC174, CCDC22, CCDC24, CCDC69, CCDC7, CCDC71L, CCDC93, CCDC9B, CCL13, CCL2, CCM2, CCNL2, CCNQ, CD14, CD151, CD300A, CD300E, CD37, CD63, CD68, CD74, CD79A, CD79B, CD81, CD83, CD99L2, CDC42EP2, CDIPT, CDK18, CDK2AP2, CDK5RAP3, CDS2, CEBPA, CEBPD, CERK, CES4A, CFAP410, CFH, CFL1, CFLAR, CFP, CH25H, CHCHD6, CHD3, CHDH, CHI3L2, CHMP6, CHPF2, CHST12, CIAO2B, CIAO3, CIMAP1B, CIRBP, CITED4, CIZ1, CKLF, CLCN7, CLDND2, CLEC11A, CLEC12A, CLEC12B, CLEC4A, CLEC4G, CLPTM1, CLPTM1L, CLSTN1, CMA1, CMTM3, CNIH4, CNN2, CNPY2, CNPY3, CNPY4, COL9A2, COMMD5, COMMD6, COMMD7, COMT, COPE, COQ10A, CORO1B, CORO6, COX14, COX8A, COXFA4L3, CPA3, CPM, CPNE1, CPNE2, CPSF1, CPTP, CRACR2B, CRAT, CREB3, CREB3L1, CREB3L3, CRELD2, CRIP1, CRIP2, CRTC1, CRTC2, CSF3R, CSK, CSRNP2, CSRP1, CSTA, CSTB, CTDNEP1, CTIF, CTNNBIP1, CTRC, CTRL, CTSA, CTSD, CTSF, CTSG, CTSS, CTSZ, CTU1, CUEDC2, CUL7, CUX1, CXCL16, CXCL2, CXCR1, CYB561A3, CYB561D2, CYBC1, CYGB, DAAM2, DAPK2, DBP, DCANP1, DCSTAMP, DCTN1, DCTN2, DDA1, DDRGK1, DEFA4, DENND3, DEXI, DGCR2, DGCR6L, DGKQ, DGKZ, DGUOK, DHPS, DHRS1, DHRS12, DIPK1B, DLG4, DLGAP4, DMGDH, DNAJB12, DNAJC4, DNAJC5, DNASE2, DNM1, DOK1, DOK2, DPM3, DPP7, DRC12, DTNB, DTX4, DUSP15, DUSP16, DUSP23, DUSP3, DUSP4, DVL1, DVL3, EBP, ECH1, ECI1, EDEM2, EEF1B2, EFNA4, EIF1, EIF2S2, EIF3F, ELMO2, ELMOD3, ELOVL3, EMC10, EMID1, EMILIN1, EMILIN2, EML3, EMP3, ENO3, EPHX1, ERCC1, ERGIC3, ERN1, ERO1B, ERP29, ESS2, ETHE1, EVC2, EVI5L, EXD3, F12, FAAP20, FABP3, FAM174B, FAM234A, FAM24B, FAM53B, FAM78A, FARP1, FAU, FBRSL1, FBXL15, FBXL6, FBXL8, FBXO2, FBXO25, FBXW4, FCER2, FCGR2A, FCGRT, FCHSD2, FCRLA, FES, FGFR1, FGR, FHIT, FIBP, FKBP15, FKBP1B, FLI1, FLNA, FLRT2, FLT3, FLT3LG, FLYWCH2, FMNL3, FNDC10, FOLR2, FOLR3, FREM1, FSTL3, FTH1, FTL, FUOM, FUT1, FUT7, FXYD5, FXYD6, FXYD7, G0S2, G6PD, GAA, GAK, GALK1, GALNS, GAS6, GBA2, GBGT1, GDF11, GFPT1, GGA1, GGT7, GHDC, GIPC1, GIT1, GJC2, GLI1, GLI4, GLIPR2, GLMP, GM2A, GNAI2, GNB2, GNG7, GNPTG, GOT1, GPAT4, GPC1, GPR108, GPRC5C, GPX4, GRAMD1A, GRAMD1B, GRAP2, GRB2, GRIK5, GRIN2D, GRINA, GRIPAP1, GRK2, GRK3, GRK4, GRK6, GRN, GSN, GUCY2D, H1-0, H2AC15, H2AC21, H3C13, H4C2, H4C3, H4C5, HAAO, HAGHL, HAL, HAMP, HAPLN3, HAPLN4, HARS2, HAS3, HAX1, HBB, HCK, HCN2, HCST, HDAC10, HDAC11, HDAC4, HDAC5, HDLBP, HEATR4, HEBP2, HEMK1, HERPUD1, HEXA, HEXB, HINT2, HIP1, HIVEP2, HLA-B, HLA-C, HLA-DQB1, HLA-DRB3, HM13, HMG20B, HOOK2, HOXA5, HP, HSD17B1, HSF1, HSF4, HTRA3, HTRA4, HTT, HYAL3, HYKK, HYOU1, ICAM1, ICOSLG, ID1, IDNK, IER5L, IFFO1, IFI16, IFI35, IFITM10, IFITM2, IFT27, IGFBP5, IGIP, IL10RB, IL16, IL17RA, IL17RB, IL17RC, IL1R2, IL1RN, IL20RB, IL27, ILK, IMPA2, ING4, INHA, INKA1, INO80E, INPP5J, INTS15, IRAK1, IRF1, IRF2BP1, ITGA7, ITGAE, ITGB2, JAKMIP2, JAKMIP3, JOSD2, JTB, KANSL3, KAT8, KCNAB2, KCNC4, KCNE5, KCNIP2, KCNJ15, KCNN4, KCTD13, KCTD21, KDELR1, KIAA0319L, KIAA0930, KIAA2013, KIF1C, KIF5A, KIFC2, KIFC3, KLC1, KLC2, KLF2, KLHDC3, KLHL22, KLHL25, KMT5C, KNDC1, KRABD3, KRT17, KRTCAP2, LAPTM4B, LARP4B, LASP1, LAT, LBX2, LCMT1, LDOC1, LGALS1, LGALS3, LGI4, LHPP, LIMD2, LIMK2, LIN7A, LIN7B, LKAAEAR1, LMF1, LMTK3, LPAR2, LPO, LPXN, LRCH4, LRP3, LRPAP1, LSM10, LSR, LTBP3, LTBR, LYNX1, LYPLA2, LZTR1, MAD1L1, MADD, MAF1, MAGED1, MAGED2, MAN1B1, MAN2B1, MANBA, MANF, MAP1B, MAP1S, MAP2K5, MAP3K11, MAP3K6, MAP4K2, MAP7D1, MAPK11, MAPK12, MAPKAPK2, MATK, MATN4, MAZ, MB21D2, MBD6, MCOLN2, MCRIP1, MDP1, ME3, MEA1, MECP2, MED15, MED22, MED8, MEGF8, MEI1, MEIS3, METRN, METRNL, METTL25B, MFGE8, MFSD2A, MFSD6L, MGAT1, MGLL, MGMT, MGRN1, MIB2, MICA, MIEF2, MIER2, MIF4GD, MIIP, MIOX, MLLT1, MLST8, MLYCD, MMP24OS, MNMIP1, MOB3A, MOCOS, MOSPD3, MPG, MPND, MPO, MPP3, MRAS, MROH1, MROH7, MRPL34, MRPL53, MRTFA, MS4A14, MS4A3, MS4A7, MSC, MSLN, MSRA, MSRB2, MTARC1, MTCL1, MTCL2, MUTYH, MVB12A, MVB12B, MVP, MXRA8, MYDGF, MYL11, MYL5, MYL6, MYL6B, MYO1E, MYO1F, MYO1G, MYO9B, N4BP1, NAA60, NAAA, NACAD, NACC1, NAGK, NAGLU, NAGPA, NAGS, NAP1L1, NAT16, NAT9, NBDY, NBEAL2, NCF1, NCF2, NCF4, NCKAP5L, NCOA3, NCOR2, NDST2, NECTIN2, NEURL4, NFIL3, NFKB2, NFKBIA, NFKBID, NFKBIE, NINJ1, NISCH, NLRP6, NMB, NME3, NME8, NOD1, NOMO1, NOP53, NOTCH1, NPDC1, NPW, NR1H3, NRCAM, NRSN2, NRTN, NT5C3B, NTN5, NUCB1, NUCB2, NUDT18, NUDT22, NXF3, NXPH3, OAZ1, OBSL1, OCEL1, OGFOD3, OGFR, OR52A5, ORAI1, ORAI2, ORM1, OS9, OSBPL7, OSGEP, OSM, OTUB1, OVGP1, OXER1, OXLD1, OXT, P2RX1, P2RX4, P3H1, P3H3, P4HB, PABPC1L, PACS1, PACS2, PADI2, PAG1, PAGR1, PANX2, PAQR7, PAQR8, PARD6A, PARP6, PARVG, PCBP3, PCED1A, PCK2, PCOLCE, PCP2, PCSK1N, PDE1B, PDLIM7, PDXK, PELI3, PERM1, PEX39, PGAP3, PGAP6, PGLS, PGS1, PHACTR1, PHC2, PHF21A, PHLPP1, PI4KA, PICK1, PIGT, PIK3IP1, PIK3R6, PITPNM1, PKD2L1, PKN1, PLA2G15, PLAU, PLBD2, PLCB3, PLEKHF1, PLEKHM2, PLEKHO2, PLPPR2, PLXNA3, PMEPA1, PMFBP1, PNKD, PNMA6A, PNPLA2, POMT1, POPDC2, POR, POU2F2, POU6F1, PPARG, PPIB, PPP1R12C, PPP1R27, PPP1R37, PPP2R5A, PPP4C, PPP6R2, PRAM1, PRG2, PRKAG2, PRKCSH, PRPF40B, PRPSAP1, PRR14, PRSS3, PSAP, PSAT1, PSMB10, PSTPIP1, PTGDR2, PTGDS, PTGIR, PTMS, PTPDC1, PTPN6, PTPRCAP, PTPRJ, PTPRM, PYCARD, PYM1, QPRT, QRICH2, QSOX1, R3HCC1, RAB13, RAB1B, RAB32, RAB33A, RAB34, RAB39B, RAB3A, RAB3D, RAB40C, RAB7B, RABEP2, RABGGTA, RABIF, RAC3, RACK1, RALA, RALGDS, RAP1GAP2, RAPGEF1, RAPSN, RARA, RASAL1, RASGRP2, RASGRP3, RASGRP4, RASIP1, RASSF1, RBCK1, RBM5, RBM6, RCN1, REEP5, RELB, RELL1, RELT, RENBP, REP15, RETREG1, RFLNB, RFNG, RFTN1, RGS12, RGS19, RHBDD2, RHBDF2, RHOG, RHOQ, RHOXF1, RILPL2, RIN3, RNASEK, RNF112, RNF113A, RNF166, RNF208, RNF216, RNF224, RNPEPL1, RPL10, RPL11, RPL13A, RPL18, RPL18A, RPL23A, RPL27, RPL31, RPL37, RPL37A, RPL39, RPL7A, RPLP1, RPN1, RPP25, RPS11, RPS14, RPS16, RPS19, RPS20, RPS21, RPS27, RPS27A, RPS29, RPS3, RPS4X, RPS6, RPS8, RPUSD1, RRAD, RRAS, RRBP1, RTKN, RTL8C, RTN2, RUBCN, RUBCNL, RUSC2, S100A11, S100B, SAFB, SAMD10, SAP30L, SART1, SAT1, SAT2, SAXO4, SBF1, SCAMP4, SCARF2, SCN2A, SCN4A, SCRN2, SCYL1, SDC4, SDF4, SDS, SEC31B, SEC61A1, SEL1L, SELENOH, SELENOM, SELPLG, SEMA4A, SEMA6B, SEPTIN1, SEPTIN9, SERPINA1, SERPINE2, SERPINF1, SERPING1, SETDB2, SFXN5, SGF29, SGSM2, SGSM3, SH2B2, SH2D3C, SH2D4A, SHARPIN, SHF, SHISA4, SIGIRR, SIGLEC9, SIPA1, SIPA1L1, SIPA1L2, SKOR1, SLA, SLC10A3, SLC12A5, SLC15A3, SLC16A5, SLC16A8, SLC1A5, SLC22A15, SLC24A3, SLC25A1, SLC25A28, SLC25A29, SLC26A11, SLC26A6, SLC2A8, SLC31A2, SLC33A2, SLC35B4, SLC38A10, SLC38A12, SLC38A2, SLC39A3, SLC45A3, SLC49A3, SLC4A2, SLC68A1, SLC75A1, SLC7A11, SLC7A7, SLC8B1, SMAP2, SMARCD3, SMCO2, SMCO4, SMG9, SMIM22, SMIM29, SMKR1, SMO, SMPD1, SMPDL3B, SMURF1, SNAI3, SNAPC2, SNTA1, SNTB1, SNX17, SNX21, SNX33, SOWAHD, SPACA3, SPACA6, SPACDR, SPAG7, SPATA2L, SPATC1, SPINDOC, SPINT1, SPIRE1, SPNS2, SPNS3, SPON2, SPRYD3, SPSB1, SPSB2, SPSB3, SPTAN1, SPTLC2, SPTLC3, SRA1, SSH1, SSH2, SSH3, SSNA1, SSR2, SSR4, ST3GAL5, STAC, STARD10, STARD3, STAT4, STK32C, STOML1, STON1, STRN4, STUB1, STX10, STX1A, STX3, STX4, STX5, STXBP1, SUGCT, SURF1, SV2A, SVIL, SYCE2, SYDE1, SYT3, SYTL1, SYVN1, SZRD1, SZT2, TAB1, TAF6L, TAMALIN, TAPBPL, TARBP2, TBC1D10C, TBC1D2, TBC1D22A, TBC1D24, TBC1D9, TBCB, TBX19, TBXAS1, TCEAL4, TCF25, TCP11L1, TDRD3, TEPSIN, TES, TEX264, TFCP2L1, TFEC, TGFB1, TGFB1I1, THBS1, THOC6, TIMM44, TIMP1, TIMP2, TLE3, TLE5, TLNRD1, TLR2, TLR4, TM4SF1, TM7SF2, TMED3, TMED9, TMEM120A, TMEM121B, TMEM132A, TMEM134, TMEM138, TMEM147, TMEM150A, TMEM150B, TMEM151A, TMEM160, TMEM175, TMEM176B, TMEM184B, TMEM185A, TMEM198, TMEM205, TMEM208, TMEM214, TMEM219, TMEM238, TMEM255B, TMEM259, TMEM260, TMEM273, TMEM39B, TMEM42, TMEM53, TMEM63A, TMT1B, TMUB1, TNFAIP3, TNFAIP8, TNFRSF18, TNFRSF1A, TNFRSF1B, TNFSF12, TNNI3, TNNT1, TNNT3, TOGARAM2, TOLLIP, TOM1, TOP6BL, TP53I11, TP53I13, TPD52L1, TPD52L2, TPGS1, TPM2, TPRA1, TPSB2, TPT1, TRABD, TRADD, TRAF1, TRAPPC1, TRAPPC14, TRAPPC6A, TRIM11, TRIM3, TRIM46, TRIOBP, TRPC4AP, TRPT1, TSEN54, TSNARE1, TSPAN4, TSPO, TTC7A, TTC9, TTLL9, TUBA1A, TUBB4A, TXNDC11, TXNIP, TYRO3, TYROBP, TZMP1, U2AF1L4, UAP1L1, UBA7, UBAC2, UBALD2, UBAP1L, UBE2L3, UBE2Z, UBTD1, UCK1, ULBP1, UNC119, UNC13B, UNC93B1, UPP1, USE1, USF2, UTF1, UXT, VAT1, VAV1, VEGFB, VKORC1, VMO1, VPS18, VPS9D1, VSIR, VSTM2L, WAS, WBP1L, WDFY4, WDR1, WFDC1, WNT5B, WTIP, XBP1, XYLT1, YIF1A, YJU2B, ZBED3, ZBTB4, ZBTB42, ZBTB45, ZBTB7B, ZC3H3, ZCCHC24, ZDHHC18, ZDHHC24, ZDHHC4, ZFAND2B, ZFAND3, ZGPAT, ZHX2, ZKSCAN2, ZMYND15, ZNF155, ZNF205, ZNF32, ZNF385C, ZNF414, ZNF438, ZNF444, ZNF467, ZNF48, ZNF524, ZNF575, ZNF579, ZNF580, ZNF589, ZNF598, ZNF629, ZNF646, ZNF688, ZNF76, ZNF777, ZNF787, ZNF804A, ZNF846, ZNF862, ZNF865, ZSWIM7, ZYX, ZZEF1

Column: 2020_248013_NANOU_SUPPL_Tables.xlsx-S5_Comparisons-Unnamed_18
Genes (130): ABHD14A, ADAMTS14, ARG2, ARHGEF1, ASPHD2, ATP13A2, ATP1B3, B4GALT4, BEX2, BRD2, C20orf96, C22orf23, C8orf82, CAPN10, CCDC106, CD244, CDC42EP1, CDK5, CLDN9, CRELD1, CSNK1G2, CYTH2, CZIB, DDIT3, DRAP1, DTNBP1, EFNA1, EPB41L1, EXTL3, F11R, FADS3, FAM219B, FAM228B, FBXO32, FBXO42, FHIP2B, FHL3, FLII, FNDC4, FRAT1, FRS3, GK, GNB1L, GSTK1, GTF2IRD1, HES4, IDUA, IFITM1, IFITM3, INPPL1, JADE2, LBHD1, LEMD2, LRRC4B, LRRC75B, LZTS2, MAP4, MAPRE3, MARCHF9, MARK4, MELTF, MICALL1, MOGS, MUS81, NACA, NDN, NLGN2, NOXA1, P4HTM, PACSIN3, PALM, PCBP4, PDE4A, PEX14, PGGHG, PHYHIP, PHYKPL, PLEKHA4, PLIN2, PLXNA1, PPARD, PPP1R1A, PPP1R35, PPP1R3F, PTGS1, RAB11B, RNF182, RPL19, RTL8A, SAA1, SACK1A, SCAP, SEL1L3, SEMA4D, SEPTIN6, SH2B1, SHB, SHMT2, SIX5, SLC35C1, SLC39A13, SLC52A2, SLC9A1, SNAP47, SPINK1, ST6GALNAC2, STK32B, STXBP6, SYNE3, THEMIS2, TMEM129, TMEM94, TNIP2, TOR2A, TPSAB1, TRIP10, TSC22D3, TSLIG3C, TSPAN10, TSTD1, TUBG2, UCHL1, UCKL1, VPS13D, ZDHHC12, ZDHHC8, ZNF219, ZNF428, ZNF609, ZNF768

Column: 2020_248013_NANOU_SUPPL_Tables.xlsx-S5_Comparisons-Unnamed_19
Genes (9): ATP5MC2, C2CD4B, CHKA, IER3, LPCAT4, LTBP4, PTTG1IP, SLCO4A1, TRIM25

Column: 2020_248013_NANOU_SUPPL_Tables.xlsx-S5_Comparisons-Unnamed_20
Genes (23): ACACB, ADAMDEC1, APBB2, CEACAM8, CHRNB1, CLTCL1, GNB5, H3C2, H3C3, H4C13, IL21R, KCP, KLHL2, LACC1, LGMN, MMP12, MYBL1, PDPN, RPS9, SIGLEC1, SIGLEC8, SPATS2L, TRPM4

Column: 2020_248013_NANOU_SUPPL_Tables.xlsx-S5_Comparisons-Unnamed_21
Genes (296): ABCA3, ACCS, ACE, ADAP1, ADCY9, ADGRE1, ADGRE5, ADGRG3, ADGRL1, ADTRP, AGA, AGPAT2, AHRR, AKNA, AKR1B1, ALCAM, ALK, ALOX15B, AMPH, ANPEP, APOL6, ARHGAP35, ARHGEF10L, ARHGEF19, ARHGEF40, ARHGEF5, ARID5B, ARL4C, ATOH8, ATP1A3, ATP2A3, AVP, BCL2A1, BEST1, BHLHE41, BMF, BMP1, BTBD9, C1QB, C3, C3AR1, C5AR1, CCDC149, CCL18, CCL23, CD24, CD48, CD72, CDA, CEACAM3, CEBPE, CERS4, CHI3L1, CHST7, CIITA, CILP2, CISH, CKAP4, CLCF1, CLEC4D, CLEC4E, CLIP4, CLU, CNR2, COL6A1, COL6A2, COL6A5, COLGALT2, COPZ2, CORO1A, CST7, CTNS, CTSH, CUEDC1, CXCR4, CYBA, CYP27A1, CYP2R1, CYSLTR2, DAGLA, DBN1, DENND1C, EBI3, EDEM1, EIF4EBP1, EVA1B, FABP4, FCER1G, FCMR, FGD3, FOXP4, FUCA1, FXYD1, GADD45B, GALNT14, GFI1, GGT5, GIPC3, GJB2, GPNMB, GPR132, GPR183, GPR68, GPX3, GSDME, H1-3, H1-4, H1-5, H2AC11, H2BC18, H3C11, H3C12, H3C4, H4C6, HEG1, HLA-DQA1, HLA-DRB1, HLX, HOMER3, HR, HSD17B14, HVCN1, IFI30, IGFLR1, IGSF6, IL10RA, IL1R1, IL2RA, IL32, IL4I1, IL4R, IRF5, ITGAL, ITGAX, JDP2, JMJD4, KCNE1, KCNG2, KCNMA1, KCTD11, KLHDC7B, KMO, KRT79, LAMB2, LFNG, LGALS12, LINGO3, LMO4, LMTK1, LOXL1, LRFN3, LRRC25, LTC4S, LYPD3, MAP1A, MAP3K10, MFAP5, MGAT5, MICAL1, MMP14, MMP19, MMP2, MMP25, MMP9, MOCS1, MRC1, MYO1B, MZB1, NDST1, NEK6, NFAM1, NFATC4, NFE2L1, NHSL1, NICOL1, NKG7, NOTCH3, NRP2, NTNG2, NUPR1, OTOA, P2RY2, PADI4, PAX8, PCNX1, PDE4B, PDLIM2, PGD, PHETA1, PIK3CD, PIK3R5, PILRA, PIP5K1C, PKD1, PLA2G4C, PLA2G7, PLAUR, PLD3, PLEKHG3, PLEKHO1, PLPPR3, PLXNB1, PPFIBP2, PPM1M, PPP1R14C, PRELID3A, PRMT2IP, PRRT4, PRSS57, PTAFR, PWWP2B, PXDC1, PYGB, RAB20, RAB44, RABAC1, RASSF2, RAVER2, RBP1, RGL1, RHOC, RIPK3, RNASE3, RNF41, ROBO3, RTL5, RTN3, RUNX1, S100A13, S100P, SCN1B, SCX, SEPHS2, SGSH, SH3BGRL3, SH3BP1, SH3PXD2B, SIGLEC15, SIRPA, SLAMF7, SLAMF8, SLC1A3, SLC1A4, SLC27A4, SLC28A3, SLC2A6, SLC3A2, SLC4A5, SLC51A, SLC7A8, SLCO3A1, SLIT3, SLPI, SOD2, SORBS3, SPARC, SPI1, SRPX, STBD1, STC2, STK40, TARP, TBC1D16, TBKBP1, TCEAL3, TCN2, TDRD6, TFAP2E, TIFAB, TLR9, TMEM102, TMEM120B, TMEM176A, TMSB4X, TNFAIP2, TNFRSF4, TNFRSF8, TNRC18, TPST1, TRIM16, TRIO, TRPM2, TSPAN2, TYMP, USP35, VNN1, VSIG10, WDR25, YARS1, ZC3H12C, ZCCHC14, ZDHHC1, ZDHHC19, ZNF358, ZNF703, ZNF821

Column: 2020_248013_NANOU_SUPPL_Tables.xlsx-S5_Comparisons-Unnamed_22
Genes (54): AARS1, ADM2, ASS1, ATF4, ATF5, CD22, CEBPB, CEBPG, CHAC1, CHPF, CLDN7, CLIP2, COXFA4L2, DDIT4, DEF8, DIRAS1, DNAJC1, DTX1, DUSP5, EEIG1, GAB2, GPT2, GRB10, HS3ST2, ITGA3, ITGA5, KIF21B, LONP1, MLXIPL, NIBAN1, NNMT, OPLAH, PACSIN2, PDE4DIP, PHGDH, PLTP, RNF187, RPS6KA2, RTN4R, SELENOS, SESN2, SLAMF1, SLC50A1, SMIM3, SOCS1, ST3GAL4, TBL1X, TCEA2, TESK1, TRIB3, TRIM47, TWF2, WARS1, ZBTB16

Column: 2020_248013_NANOU_SUPPL_Tables.xlsx-S5_Comparisons-Unnamed_24
Genes (753): A2ML1, AADAT, AAGAB, AASS, ABCD3, ABHD13, ACP1, ACTR6, ADCY5, ADD2, ADRA1D, AFTPH, AKAP4, ALAD, ALDH1B1, ALDH5A1, ALDH6A1, ALDOC, ALG14, ALG6, ALOX12B, AMD1, AMN1, ANGEL1, ANKRD17, ANKRD18B, ANKRD26, ANKRD33, ANKRD42, ANKRD60, ANO6, AOPEP, AP3M1, APAF1, APOBEC3G, APOOL, ARHGAP23, ARHGAP42, ARMC10, ASAP1, ASB8, ASCC3, ASXL3, ATF7IP2, ATM, ATP1B2, ATP1B4, ATP6V1A, ATPAF1, ATXN7L1, ATXN7L3B, AURKA, BAG3, BCKDHB, BEST3, BLZF1, BMI1, BMP2K, BMP8A, BPGM, BPNT1, BRCA1, BRD3OS, BROX, BTBD1, BZW1, C11orf21, C17orf58, C2CD4A, C2orf15, C2orf69, C5AR2, C5orf24, C9orf78, CA8, CACNB2, CAND1, CARF, CARNMT1, CASP6, CASS4, CAST, CAT, CAV1, CAV2, CCDC117, CCDC125, CCDC34, CCDC39, CCDC68, CCDC87, CCNB1, CCNC, CCNYL1, CCP110, CCT4, CD36, CDCA2, CDK12, CDKAL1, CELF1, CENPL, CEP126, CEP135, CEP41, CEP57L1, CEP97, CETN2, CFAP418, CHD1, CHEK1, CHRNA5, CHST2, CIART, CIPC, CKAP2, CKS2, CLCC1, CLCNKA, CMBL, CMTR1, CNOT2, COA7, COQ3, COQ7, CORO1C, COX18, CPSF2, CRACD, CRB1, CRHBP, CSE1L, CSPG5, CTR9, CUL3, CUL4A, CUL4B, CYCS, CYP51A1, DAP3, DARS1, DARS2, DBT, DCAF1, DCAF11, DCAF16, DCAF6, DDX6, DDX60L, DEPDC1B, DHFR2, DHX33, DHX36, DHX57, DIS3, DNAH6, DNAJA1, DNAJA2, DNAJA4, DNAJB13, DNAJB4, DNAJC14, DNAJC24, DONSON, DPCD, DPY19L2, DPY19L4, DYNC1I2, DYNC1LI1, DYRK3, E2F2, ECT2, EGLN1, EGLN3, EGR1, EHHADH, EI24, EIF1AX, EIF2AK2, EIF2S1, EIF3A, EIF4E, EIF5A2, EIF5B, ELL2, ELOVL5, ELOVL6, ELP1, EPB42, EPM2AIP1, ERGIC2, ERMAP, EVI5, EXOC8, FA2H, FAM117A, FAM117B, FAM133B, FAM161A, FAM162A, FAM217B, FAM8A1, FANCF, FASTKD2, FAXDC2, FBXO21, FBXO22, FCF1, FDXACB1, FEM1C, FGD6, FITM2, FKBP14, FKTN, FLCN, FMR1, FN1, FOXD4L1, FPGT, FTO, FXR1, FYCO1, G3BP1, G3BP2, GAB1, GABPB2, GALNT5, GAR1, GAREM2, GCFC2, GDPD1, GEMIN5, GFM2, GK5, GLO1, GLUD2, GNAI3, GNL3L, GOSR1, GPAM, GPATCH2, GPLD1, GPR155, GPR83, GSTA4, GTF2F2, GTF2H1, GTF3C4, GTPBP10, GTPBP4, HBA1, HBD, HBG1, HBS1L, HDAC1, HDHD2, HELB, HELLS, HELZ, HERC6, HFM1, HMBS, HMGN5, HNRNPH2, HNRNPU, HOGA1, HPD, HSPA1B, HSPH1, HTR1D, HUS1, HYLS1, IBA57, ICA1L, IDE, IFIT3, IFT54, IFT70A, IFT74, IL40, INTS8, IQSEC3, ISG20L2, ITGA4, ITGA8, ITM2A, ITPR3, JMJD1C, KCTD9, KDM4C, KIAA0825, KIAA1143, KIAA1586, KIF11, KIF16B, KIF19, KIF3A, KIF3B, KLHL11, KLHL12, KLHL27, KLHL28, KNL1, KPNA4, KPNB1, KRT13, KYAT3, LARP4, LBR, LDHA, LIPT1, LMLN, LNX2, LPP, LRPPRC, LRRC4, LRRC49, LSM12, LSS, LUC7L3, LY9, LYRM7, MACO1, MAGEB10, MANEAL, MANSC1, MAP2K3, MAP3K15, MAP9, MAPK1IP1L, MARCHF3, MARS2, MATCAP2, MBOAT2, MCM8, MCPH1, MDM2, MDM4, ME2, MED23, METAP2, METTL14, METTL2A, METTL2B, MGARP, MICAL3, MIMS1, MIS18A, MKLN1, MLANA, MLLT3, MNS1, MOCS3, MORN2, MRI1, MRPL30, MRPL44, MRPS10, MSH3, MTMR11, MTMR12, MTMR4, MTMR9, MTPAP, MTX3, MYEOV, MYH10, MYL4, MYNN, N4BP2, NAA15, NAA25, NAA50, NANP, NBL1, NCAPD2, NCBP1, NCBP2, NDUFA5, NFATC2IP, NFYA, NID2, NIFK, NKAPD1, NKX3-1, NLN, NMD3, NNT, NOL11, NOL9, NOM1, NOX5, NPHP3, NRAS, NSL1, NT5C3A, NUBPL, NUCKS1, NUCLEOLIN, NUDT15, NUDT7, NUFIP2, OAS3, ODC1, ORC1, ORC4, OTUD3, OTUD7B, P4HA1, PAGE1, PAK6, PALS1, PAPOLA, PAPOLG, PARD6G, PARP15, PAX9, PCGF5, PDE12, PDHX, PDK1, PDP2, PDSS2, PEAR1, PER2, PEX26, PGAM5, PGBD4, PGK1, PGRMC2, PHAX, PHF20L1, PHIP, PIGA, PIGB, PIH1D2, PITPNM3, PKDCC, PLCL1, PLD6, PLS3, PNCK, PNPT1, POLR1G, POLR2D, PPFIA4, PPM1D, PPME1, PPP1CC, PPP2R1B, PPP4R2, PPP6C, PRKDC, PROSER3, PRP4K, PRPF38A, PRR11, PRRG4, PRUNE2, PSMC6, PSMD11, PSMD3, PSMD5, PTAR1, PTGES, PTGES3, PTK2, PTMA, PTPRF, PUM1, PUS3, QSOX2, RAB10, RAB2B, RABEP1, RABGAP1L, RACGAP1, RAET1E, RASA1, RASSF8, RBBP4, RBBP5, RBM12, RBM41, RBMXL1, RC3H1, RCC1, RECQL, RESF1, RHOB, RHPN2, RIPOR2, RLIM, RNASEL, RNF14, RNF19A, RNGTT, RO60, RPP14, RPRD1B, RPS6KB1, RRM1, RRM2, RRP15, RRP1B, RSAD2, RSBN1L, RSKR, RSPRY1, RTL4, RUFY2, RUNDC3A, SACK1E, SALL4, SAMD5, SAMD9, SAXO2, SCAI, SCGN, SCML1, SCO1, SELENBP1, SENP2, SENP8, SERBP1, SESN1, SETBP1, SF3A1, SF3B3, SFRP2, SFXN1, SFXN2, SGO1, SHCBP1, SIK2, SIKE1, SKP2, SLC12A6, SLC25A17, SLC25A27, SLC25A32, SLC25A37, SLC25A43, SLC30A1, SLC30A6, SLC31A1, SLC35A3, SLC4A3, SLC60A1, SLC8A2, SLFN14, SMAP1, SMARCC1, SMC1A, SMG1, SNAP23, SNAPC3, SNIP1, SNRNP48, SNX13, SNX22, SOCS4, SON, SORBS1, SORD, SPATA13, SPATA9, SPC24, SPECC1, SPICE1, SPMAP2L, SPTLC1, SPTY2D1, SREK1, SREK1IP1, SRFBP1, SRPK1, SRSF11, SRSF3, STAG2, STAU1, STEAP3, STIP1, STK35, STK36, STMN4, STYX, SUSD2, SUV39H2, TAC3, TAF9B, TATDN3, TBC1D14, TBC1D32, TBCCD1, TBCK, TBK1, TCAF2, TDG, TDRKH, TENT5C, TERF2, TET1, TFDP2, THAP5, THNSL1, THOC2, TIMM23B, TLCD1, TM9SF3, TMC5, TMEM131L, TMEM168, TMEM17, TMEM170A, TMEM184C, TMEM192, TMEM45A, TMEM67, TMEM69, TMOD1, TMPRSS11F, TNFRSF10A, TNKS, TNRC6B, TOMM70, TPD52, TPST2, TPX2, TRAPPC2, TRDMT1, TRIM29, TRIM33, TRIM56, TRIM58, TRIM68, TRMT10C, TRMT1L, TRMT5, TRPM7, TSLIG3A, TSLIG3B, TSPYL4, TSTD2, TTC28, TTC4, TTLL12, TTLL5, TTPAL, TUBB1, TUBB4B, TXNDC9, TXNL1, TYW5, UBAP2L, UBE2O, UBE2V1, UBE2V2, UBE3A, UBE3D, UBE4A, UBP1, UBR1, UBXN10, UBXN2A, UBXN4, UFM1, UHMK1, UNC119B, UPF2, USP10, USP24, USP28, USP38, USP42, USP54, USP8, UTP14C, UTP3, UTP4, VIL1, VPS26A, VPS35, VTA1, WAPL, WARS2, WDR27, WDR35, WDR47, WDR76, WIPF2, WNK3, XPO1, XPO7, XPR1, XRCC2, XRCC5, YOD1, YTHDF2, ZBTB43, ZC3H13, ZC3HAV1, ZCCHC10, ZCRB1, ZDHHC20, ZFAND4, ZFAND6, ZKSCAN7, ZKSCAN8, ZMYM5, ZMYND8, ZNF124, ZNF143, ZNF260, ZNF273, ZNF28, ZNF280C, ZNF283, ZNF286A, ZNF292, ZNF326, ZNF37A, ZNF417, ZNF426, ZNF432, ZNF440, ZNF468, ZNF493, ZNF527, ZNF528, ZNF548, ZNF561, ZNF566, ZNF586, ZNF587B, ZNF595, ZNF611, ZNF625, ZNF708, ZNF716, ZNF761, ZNF765, ZNF772, ZNF800, ZNF813, ZNF829, ZNF845, ZNHIT6, ZNRF3, ZRANB2, ZRANB3, ZSCAN12, ZWILCH

Column: 2020_248013_NANOU_SUPPL_Tables.xlsx-S5_Comparisons-Unnamed_25
Genes (87): ABCG2, ADAT1, AFG2A, AGMAT, ANP32E, APOBEC3C, ASH2L, ASXL2, ATF7IP, ATRX, BAZ1A, BRCA2, C18orf54, CDC27, CLSPN, CLTC, CPOX, CYB5D1, DCAF10, DCP1A, DIXDC1, DUSP19, ELF3, ERCC4, F3, FFAR4, FRMD4A, GAS2L3, GRTP1, HIF1A, HSP90AA1, IFT22, IFT56, INCENP, KANK1, LPIN3, LRRC2, LRRC57, LRRC58, LRRC8B, METTL8, MREG, NEMF, PARD6B, PI16, PIK3C2A, PIK3R1, PLPP4, PRPF4, QTRT2, RABL3, RBM43, RHOV, RNF141, RPGR, RPL7L1, SEC14L4, SEC62, SLC25A51, SLC38A5, SLC6A8, SMAD5, SPA17, SPP1, SPRED1, SYNPO2L, TAF1A, THAP6, TMEM245, TPMT, TRIM52, TRIM6, TTC39A, TUBB2A, TUBGCP4, UEVLD, USF3, USP46, UTP23, XPNPEP3, ZCCHC4, ZNF546, ZNF551, ZNF585B, ZNF791, ZNF850, ZWINT

Column: 2020_248013_NANOU_SUPPL_Tables.xlsx-S5_Comparisons-Unnamed_26
Genes (7): ADAM17, F2R, MACROH2A2, RPS9, SLC2A14, WDR17, ZNF543

Column: 2020_248013_NANOU_SUPPL_Tables.xlsx-S5_Comparisons-Unnamed_27
Genes (8): C2CD4B, DCUN1D4, FSD1L, SFRP5, SPATA32, STARD4, ZNF397, ZNF620

Column: 2020_248013_NANOU_SUPPL_Tables.xlsx-S5_Comparisons-Unnamed_28
Genes (24): APLNR, BBS1, BNIP3, DYNC2I1, HMGCS1, INSIG1, INTU, LYRM2, LZTFL1, MIPEP, MOK, MT1G, MT1H, MT2A, NEU3, PCDH1, PPM1K, RIDA, RORA, SLC6A19, SQLE, TCTN2, TRIM5, ZBTB33
